Source: Rummagene, which extracts columns of genes from supplementary tables. Genes are given as human symbols even where the study used another organism, and not in the table's order.

Genes (7): B4GALT1, EIF4B, GAPDH, HDGF, HMGA2, PMM1, SRPK1
Column: table2.docx-0-Unnamed_0
Caption: Click here for additional data file

Paper: PMC7982720
